Gene lists read by software from the paper's tables and supplementary files (Rummagene). Names were converted to human gene symbols, whatever the organism studied; row order is not kept.

Genes (7): SEMA3A, BCAN, VCAN, PPIA, TNR, GAPDH, NCAN
Column: 41380_2025_2894_MOESM1_ESM.docx-0-Gene_name; 41380_2025_2894_MOESM2_ESM.docx-0-Gene_name

Paper: PMC12185343
